Source: Rummagene, which extracts columns of genes from supplementary tables. Genes are given as human symbols even where the study used another organism, and not in the table's order.

Genes (7): TNFRSF4, CD40LG, CD69, CD8A, IL7R, CD4, CCR7
Column: Table1.docx-0-Target

Genes (7): CD4, TNFRSF9, CD69, CCR7, CD8A, TNFRSF4, CD40LG
Column: Table1.docx-3-Target

Genes (16): CD86, CCR7, CD226, CD28, IL7R, PDCD1, TNFRSF4, TIGIT, TNFRSF9, PTPRC, CD40, FAS, CD14, CD69, CD8A, CD4
Column: Table1.docx-4-Target

Genes (8): CD44, SELL, TNFRSF9, CD4, TNFRSF4, CD8A, CD69, ICOS
Column: Table1.docx-5-Target

Paper: PMC12592150
